Paper: PMC11399147
Gene lists read by software from the paper's tables and supplementary files (Rummagene). Names were converted to human gene symbols, whatever the organism studied; row order is not kept.

Column: 41467_2024_51747_MOESM1_ESM.pdf-19-id
Genes (45): ACACA, ADAR, AMD1, AP2A1, AP2S1, AP3B1, ARPC4, ATP2C1, ATP5F1B, BUD13, CMTR1, DDX51, DSG3, DYNLL1, EGFR, EIF3E, EIF3L, ELOB, GET3, GOPC, GRB2, HCFC1, HDAC3, JUP, KLF5, LRP3, NF2, OR51E2, OSBPL9, PDPK1, PRRT2, PSENEN, PTPN11, RALGAPB, RBPJ, REV1, RHBDL1, RMC1, RNF146, SHOC2, SYNCRIP, THAP1, UHRF1, VPS35, YARS1

Column: 41467_2024_51747_MOESM1_ESM.pdf-20-ELANE
Genes (9): ABT1, AP3D1, FCHO2, MSL1, NFATC2IP, SPCS1, TAF6L, UBE2K, ZNF286A

Column: 41467_2024_51747_MOESM1_ESM.pdf-21-Gene_names
Genes (44): APOBEC3B, APOBEC3C, C5orf24, EWSR1, FAM120A, FMR1, FOSL1, HNRNPA0, HNRNPA2B1, HNRNPA3, HNRNPAB, HNRNPDL, HNRNPK, HNRNPM, HNRNPU, HNRNPUL1, HNRNPUL2, IGF2BP3, KCTD1, KLF5, LRRC59, MYL6, PCCA, PHF10, PNKP, POLB, POP4, PRPF31, PURA, RBM14, RECQL, RPA2, RUNX1, SCAF4, SNRPA, SSBP1, TAF15, TCF20, TCF7L2, TFG, TOP3A, TREX1, ZNF362, ZNF512B

Column: 41467_2024_51747_MOESM1_ESM.pdf-22-RBMX_RBMXL1
Genes (8): CD2BP2, FUS, HMG20B, IGHMBP2, PPL, RMI1, RPA1, YWHAQ

Column: 41467_2024_51747_MOESM1_ESM.pdf-23-Gene_names
Genes (46): BAP1, BLM, BTF3, CCNK, CIRBP, DIDO1, ERI1, EXOSC6, EXOSC7, HMGXB4, HNRNPA0, HNRNPAB, HNRNPDL, HNRNPM, KCTD1, LGALS1, PABPC4, PCCA, PDCD11, PELP1, PHF10, POLR2H, POP4, POP7, PRPF31, PURA, PURB, RBM14, RBM19, RBM28, RBM3, REEP5, RMI1, RPA1, RPA2, RPA3, SCAF4, SRRM2, SRSF7, SSBP1, TAF1D, TCF7L2, TOP3A, TREX1, WASF2, WDR82

Column: 41467_2024_51747_MOESM1_ESM.pdf-24-CLIC1
Genes (11): ARF6, ASPH, CDK13, GMPS, LRRC59, PDZD2, RNF213, RPL12, TAF10, TAF8, YWHAQ

Column: 41467_2024_51747_MOESM4_ESM.xlsx-1b-id; 41467_2024_51747_MOESM4_ESM.xlsx-1e-DSG3_CRISPR_sceen
Genes (56): ABT1, ACACA, ADAR, AMD1, AP2A1, AP2S1, AP3B1, AP3D1, ARPC4, ATP2C1, ATP5F1B, BUD13, CMTR1, DDX51, DSG3, DYNLL1, EGFR, EIF3E, EIF3L, ELANE, ELOB, FCHO2, GET3, GOPC, GRB2, HCFC1, HDAC3, JUP, KLF5, LRP3, MSL1, NF2, NFATC2IP, OR51E2, OSBPL9, PDPK1, PRRT2, PSENEN, PTPN11, RALGAPB, RAMAC, RBPJ, REV1, RHBDL1, RMC1, RNF146, SHOC2, SPCS1, SYNCRIP, TAF6L, THAP1, UBE2K, UHRF1, VPS35, YARS1, ZNF286A

Column: 41467_2024_51747_MOESM4_ESM.xlsx-1d-Gene_names; 41467_2024_51747_MOESM4_ESM.xlsx-1d-my_label
Genes (109): AHNAK2, ALYREF, ANP32B, ANXA11, AP3S1, APOBEC3B, APOBEC3C, ATF1, C5orf24, CCT4, CD2BP2, CENPV, CTNND1, CTTN, DAZAP1, DRAP1, DSP, DYNC1H1, EHD4, EIF3B, ELF1, ELK4, ETF1, EWSR1, FAM120A, FAM133B, FARSB, FBLL1, FH, FMR1, FOSL1, FUS, HMG20B, HNRNPA0, HNRNPA2B1, HNRNPA3, HNRNPAB, HNRNPDL, HNRNPK, HNRNPM, HNRNPU, HNRNPUL1, HNRNPUL2, IGF2BP3, IGHMBP2, JMJD6, KCTD1, KLF5, L3MBTL3, LAD1, LRRC59, MRPL47, MSH6, MYL6, MYOF, NFYB, NFYC, NRF1, NSDHL, PCCA, PHF10, PNKP, POLB, POP4, PPIF, PPL, PPM1G, PRPF31, PTGES3, PURA, RARS1, RBM14, RECQL, RMI1, RPA1, RPA2, RPLP2, RSL24D1, RTN1, RUNX1, SAMD1, SCAF4, SDF2L1, SLC7A5, SNRPA, SRRT, SSBP1, SUCLG1, SYNE1, TACSTD2, TAF15, TAOK1, TCF20, TCF7L2, TEAD1, TEFM, TFAP2A, TFAP2C, TFAP4, TFG, TMPO, TOP3A, TREX1, VCL, YWHAG, YWHAH, YWHAQ, ZNF362, ZNF512B

Column: 41467_2024_51747_MOESM4_ESM.xlsx-1e-DSG3_promoter_pulldown; 41467_2024_51747_MOESM4_ESM.xlsx-S2b-DSG3_promoter_pulldown
Genes (52): APOBEC3B, APOBEC3C, C5orf24, CD2BP2, EWSR1, FAM120A, FMR1, FOSL1, FUS, HMG20B, HNRNPA0, HNRNPA2B1, HNRNPA3, HNRNPAB, HNRNPDL, HNRNPK, HNRNPM, HNRNPU, HNRNPUL1, HNRNPUL2, IGF2BP3, IGHMBP2, KCTD1, KLF5, LRRC59, MYL6, PCCA, PHF10, PNKP, POLB, POP4, PPL, PRPF31, PURA, RBM14, RECQL, RMI1, RPA1, RPA2, RUNX1, SCAF4, SNRPA, SSBP1, TAF15, TCF20, TCF7L2, TFG, TOP3A, TREX1, YWHAQ, ZNF362, ZNF512B

Column: 41467_2024_51747_MOESM4_ESM.xlsx-S2a-Gene_names; 41467_2024_51747_MOESM4_ESM.xlsx-S2a-my_label
Genes (98): ANP32B, AP3S1, ARF6, ASPH, BAP1, BLM, BTF3, CASZ1, CCNK, CDK13, CIRBP, CLIC1, DIDO1, DRAP1, DSP, EEF1D, EHD4, ELF1, ELK4, ERI1, ETF1, EXOSC6, EXOSC7, FARSB, FH, FUS, GMPS, GTF2I, H1-4, HMGA1, HMGA2, HMGB3, HMGXB4, HNRNPA0, HNRNPAB, HNRNPDL, HNRNPM, HOXC10, HOXC12, JMJD6, KCTD1, KDM2B, KPNB1, LGALS1, LRRC59, MRPL47, MSH6, MTHFD1, MYDGF, NFYB, NFYC, NRF1, NUCKS1, OVOL1, PABPC4, PCCA, PDCD11, PDZD2, PELP1, PHF10, POLR2H, POP4, POP7, PRPF31, PTGES3, PURA, PURB, RBM14, RBM19, RBM28, RBM3, REEP5, RMI1, RNF213, RPA1, RPA2, RPA3, RPL12, RTN1, SCAF4, SOX15, SRRM2, SRSF7, SSBP1, SUCLG1, TAF10, TAF1D, TAF8, TCF7L2, TEAD1, TOP3A, TREX1, WASF2, WDR82, YWHAG, YWHAQ, ZCCHC17, ZNF362

Column: 41467_2024_51747_MOESM4_ESM.xlsx-S2b-Overlap
Genes (21): HNRNPA0, HNRNPAB, HNRNPDL, HNRNPM, KCTD1, LRRC59, PCCA, PHF10, POP4, PRPF31, PURA, RBM14, RMI1, RPA1, RPA2, SCAF4, SSBP1, TCF7L2, TOP3A, TREX1, YWHAQ

Column: 41467_2024_51747_MOESM4_ESM.xlsx-S2b-DSG2_promoter_pulldown
Genes (58): ARF6, ASPH, BAP1, BLM, BTF3, CCNK, CDK13, CIRBP, CLIC1, DIDO1, ERI1, EXOSC6, EXOSC7, GMPS, HMGXB4, HNRNPA0, HNRNPAB, HNRNPDL, HNRNPM, KCTD1, LGALS1, LRRC59, PABPC4, PCCA, PDCD11, PDZD2, PELP1, PHF10, POLR2H, POP4, POP7, PRPF31, PURA, PURB, RBM14, RBM19, RBM28, RBM3, REEP5, RMI1, RNF213, RPA1, RPA2, RPA3, RPL12, SCAF4, SRRM2, SRSF7, SSBP1, TAF10, TAF1D, TAF8, TCF7L2, TOP3A, TREX1, WASF2, WDR82, YWHAQ
